Paper: PMC12053367
Source: Rummagene, which extracts columns of genes from supplementary tables. Genes are given as human symbols even where the study used another organism, and not in the table's order.

Column: 277_2025_6359_MOESM5_ESM.xls-sH-NSUN3_vs_sH-NC-GeneID
Genes (1069): MRPL52 ENOPH1 ROBO3 SHQ1 TUBG1 PER1 CCR10 STRBP SOCS7 TRAPPC11 CLP1 COPE TMEM144 RAB18 PXK RRP12 NOL8 C9orf72 GNAI2 PRMT7 MKRN1 DYNC1LI1 SULT4A1 RNFT2 UBE2J2 TOLLIP PARP3 TAF1C ATP5MF GABPB2 TIMM50 BCAT1 RNF167 PRSS8 CLTA TRAF4 ARL5A CDC45 SKP2 ATG2A AGFG1 PXYLP1 SLC36A4 AP1S1 ACBD5 CUEDC1 SMPD4 AEBP1 AMPD3 PLAGL1 STING1 NARF TBX19 VPS50 ACADVL PTCD2 CPSF7 LCP2 ISYNA1 DMWD LGALS3BP RFX2 PRSS57 NCAPH TUBB6 CHD7 NUDT1 KDM5C APOBR DBN1 ALG1 TTC3 CSNK1A1 BRD8 IFT88 POLB HMGCR VPS9D1 RAVER1 ZFP69 MFF SYNRG NLRP1 POLD1 RAB11FIP3 PRRC2C ADISSP PRDM10 COASY URI1 SIGMAR1 HINT1 UBN1 SLC22A11 ELOF1 CCT2 MTX2 EML2 SKAP2 NDST1 RAC2 AHCYL1 ASS1 TP53BP1 FIBCD1 SYVN1 BCL3 CFAP36 PPARD SCAP PLXND1 TRIM6 NBAS ZNF362 POLR2H ILK BAG3 PRR13 GALE ZNG1E DNAJC14 BCL2L12 GAMT KLHDC4 RETSAT TMEM8B SLC41A3 COX5A RNF38 WDR75 LTBR PCYOX1L FOXO6 GJA4 NCOR2 UBAP2L GSR MCRS1 PDLIM7 FAM131A H3C14 PARD3B SLC12A7 TMBIM1 YTHDF3 SCARB2 EPB41L3 SEPTIN2 TGIF1 EIF4ENIF1 FANCC PLEKHM2 GPR161 POT1 CLN6 TCF7L2 EXOSC2 ST3GAL3 TIRAP SHMT2 EMSY STK32C RANGAP1 DEGS1 TSEN15 P2RX7 PES1 NOL4L TTC19 CLINT1 MTHFS PTMA PSMD9 HDGF PIP5K1C B4GALNT1 POGLUT3 NTMT1 AKAP1 TXNRD1 ELOC RNPS1 FGFR3 CIAPIN1 NFE2L1 SMPD1 DAG1 KIAA2013 CLASP2 CNOT4 LSM6 NPEPPS CCNY USP36 SWI5 SURF4 NDEL1 WDR18 PLSCR3 SIK3 ARL2BP MIMS1 PAGE1 COG8 MLXIPL ZDHHC19 TNRC18 BCL2L13 HBB NTPCR RAVER2 KRT18 FAM178B ARHGAP11A ZNF106 IGF2BP3 TMEM198 NAP1L4 MUC15 METTL2A RFX5 HBG1 NR1H2 MGAT1 NT5C3A TSKU BECN1 NUP155 DOK4 YPEL3 VPS11 STMP1 TPRN MSH6 JDP2 IGF1 G3BP1 ATF3 HIPK1 APEX1 RHOC GNS SLC25A46 USP39 MUC1 TNFAIP8 THNSL1 SLIRP PTPN12 SAP130 CAMKK2 MLC1 SYP ZNF554 FKBP1A ZFP36L1 SUPT20H SMARCB1 VPS35L RMC1 STAU2 RPS3 REX1BD F11R USP47 PKN1 ELF4 MRPS35 STRN4 PSMC2 FANCI VSIR CD58 MCFD2 ZBED5 SMARCD3 PPHLN1 ANAPC1 SGO1 ANKRD55 SSBP3 IKZF4 CLEC18C AP5S1 GRAP2 TMEM145 PRRT3 ATP6V0E1 UFD1 TENT5A COXFA4L2 MDH1 EPC1 PHF12 VWDE DAZAP2 NTN1 IL17RE FLCN HM13 ABCA3 TRMT2A ATP5MK MR1 GPR146 DNMT3A CASP7 NUP85 DGKA MTA2 DHX36 APOC1 FAU RNF6 PCBP4 PDE8A MRPS7 GSTO1 NKTR SEC31A THBS1 PPT1 PAX6 H2BC11 NCLN CDH18 SLC7A5 PIGC PPP4C CD33 FMNL3 RPL36A KANSL3 MNX1 SELENOW HAUS7 DCAF11 SRRM2 KLC1 LRRC8D ARL13B MPG H4C8 RABL3 CPNE3 RFC3 ZNF444 FCHO1 ING3 SMAD5 BCL2L1 CAPN7 PRDM4 THRSP UCK1 UBE2V1 PLAT EIF4G2 ST3GAL5 RRP1 TUBGCP2 SMURF2 NARS2 CENPN M6PR DLST PSME3 RCAN3 PTPN1 KDM2B RPL31 FBXL15 PSMD8 SIRT2 RASSF7 LMNA RBPJ ATF7IP CNN2 ETF1 RBCK1 WDHD1 HSPA8 SDC1 CAMTA2 POLR1B LCOR WDTC1 SS18 SLC19A1 DHX58 UXT MFSD1 MRPL43 CES2 HIVEP3 PTDSS1 TJP3 TMEM182 CHD2 PAIP1 SFI1 PIF1 DDX19B ICMT NELFE DNMT1 MYD88 GPR107 CCZ1 ORC4 NSFL1C HBG2 PTGS1 CHST10 SRP54 ELMOD2 EVI5L PLSCR1 PRAF2 KIFC1 GIT2 UBA7 TTC31 ASAH1 CT45A8 PLD3 ABCC5 IGF2BP1 SP100 PRMT2 ACTR2 SLC37A4 RPS23 PCYT1A MTHFR STAG2 CLPTM1L C21orf58 SLC8B1 MARF1 RACGAP1 SF1 TSPAN3 RTN3 PIK3CB GATAD2A NFYB AGTRAP DMXL2 ZCCHC17 CCP110 UNKL TBL1X PTK7 MARK3 MTCL2 ATF5 ATP5F1B TRAF3IP2 UBL7 DLL3 RLIG1 SLC67A1 HPS1 OBSL1 LARP4 ATP11A RPH3AL PANX2 DBNDD2 GSE1 RPS16 QKI SMARCD1 COPZ1 ITCH HES6 GPAA1 LRRK1 HCFC1R1 THOC3 LRRC75B PLOD3 VIM GTPBP10 EIF3D MISO1 MYL4 EPS8L2 MOV10L1 MRE11 SRRM1 DOCK8 PARK7 ZNF107 VDAC2 BZW1 SEPTIN11 LY6E KLHL7 AP4M1 RBM45 FCHSD1 CCNB1 GEMIN2 HID1 VOPP1 STOML2 MCCC1 TPT1 PHF14 PPOX DNAJB5 SINHCAF PSMB6 CHAC1 MED25 TPM1 SAMD4B RHOG GRAMD1A CTNNB1 PRRT1 CASP9 ATP6V0A1 FAM131C EPB41L2 BCAS3 SNRPD2 CD55 CIZ1 LGR6 PRMT3 SLC12A4 P2RX1 MPPE1 SRSF10 TOP2B NOD1 HOXB8 MAP4K4 NDST2 NGLY1 KCMF1 UTP18 INPP5K VCL COMMD4 EZH2 SCAMP4 ATP6V1D UBE2G1 ATXN7 TEDC1 UBTF NFATC1 NBPF15 CIC MAPK7 MCM4 CHMP4A AFMID KCNC4 MYB BCAR1 GGT1 WDR6 CLASRP TESPA1 LRRC20 H2BC8 TSR1 AFF1 ATP6AP1 DDX3X CAPNS1 TXNL1 ADAT2 SH3BP2 SKIC8 BRD2 ZNF862 TECR CYFIP1 TMEM97 SLC35A2 RPE PPWD1 NOPCHAP1 ZNF513 ISCU GGCT MED29 TOP1MT PHF3 ZC3H10 SMAGP ERCC2 TES NUP58 ASNS ACACA BLOC1S6 BTF3L4 LINGO3 PC TPGS2 H2AC6 FAF1 PPP1CA PNPLA8 RPS20 CCT3 ADAM8 CCT6A PUF60 TMPRSS4 COL9A2 PRAME AIF1L EFHC1 SEPTIN9 CLSTN3 WDR45 ARSG NCK2 IRX4 MYC CD151 PNP TTC7B CAPRIN2 ZSCAN30 ME2 PLRG1 ACSS2 ARX VPS33A SCAF4 BCKDHA AP2M1 ERFL TOM1L1 ATOSB CD59 TP53 ZNF24 KRT10 SREK1 FAM222A IKBKE DCTN1 DOK1 KCNN1 FTO XIAP APC2 MTRFR CCDC15 RNASET2 TGOLN2 PIN4 GCAT PRSS27 ARMC6 MTO1 ELP2 TPP1 AHRR USP3 SIVA1 DIAPH1 RFNG KMT2A NEDD4L PREPL TPCN2 DAB2 PIK3CD ZNF695 JTB ANXA6 RAD17 CLHC1 GATAD2B TPBG NUP214 SEPTIN8 FAM156B DLGAP4 CHEK2 TAF13 SPATS2L NF1 WBP1L PPIL2 NT5DC2 C1RL SSX2IP ZNF12 PPP2R3C TUFT1 ROGDI FAM86B1 XPO1 MECOM EXOC7 RRAS2 BAZ2A ARHGAP25 GON4L POFUT3 MTA1 SDAD1 GDPD5 APEH PBRM1 ACD NUP50 SPIRE2 PTRH1 RPL35A ARHGEF2 DHCR7 CBLB SEL1L3 SEC61G NACC2 TPD52L2 GALK2 NFATC2 TGIF2 PCCA UBXN1 METTL25 LAMTOR5 DBI PRKACA ZFAT NECAP1 RPLP2 LAS1L SETD5 ESS2 ST3GAL4 BZW2 MEN1 DDX6 TTC14 ATP5PF ST13 THOC5 MIDN TSC2 CENPX CERS1 NDUFA13 PKMYT1 HDAC7 CSTPP1 SHC2 INO80E MROH1 EI24 PMFBP1 OPTN MANSC1 LTBP4 RHPN2 STAU1 SNX14 MAD2L1 KIF13B ANXA7 IL15RA MBOAT7 FBL CKMT1A MAPRE2 ZMAT3 NDUFAF3 CBFA2T3 CPT2 SREBF2 DTNA ARHGDIG SCARF1 BABAM1 YWHAZ CRTAP MON1A TERF2 NPHP4 EFL1 SEMA3G COX6C ZNF445 H3C15 MMP19 MPI EN1 ATP2A3 DUS1L TRIM33 RAD54L CDIPT CHD8 SARS2 TIMM10B MVP PIGA BSN TM7SF2 STK24 UBE3B TEX2 ZRANB3 TOM1 PARL RAD51C RMDN3 TULP3 PHF8 ADAP1 AKT1S1 ACACB ATG4D ABHD14A-ACY1 TAFAZZIN LENG8 TAFA2 P4HB MFAP3 GTF2H2C EHMT1 AMPD2 C20orf96 AGPS DLX4 TTC12 BAD HACD3 MED23 SNRNP25 RAB3IL1 ACTG1 PSEN1 TRMT11 AKT2 POLR2E GRK4 ICAM2 MYDGF ZNF544 TAMM41 POP5 POLR1C ALG9 PWWP2A NPIPA7 CNOT1 TRPV2 UEVLD ESRRB KHSRP NAA80 FXR1 CRTC2 P2RY8 PLXNB2 CNOT3 ETV1 DPH2 WDR90 ZNF589 PTCH1 KDM4B SCYL3 USP40 ZNF467 IP6K2 AKAP19 ZNG1F TIMM10 SPECC1 NMU ODAD1 ZNF329 SDHD MCIDAS GTF2IRD2B BUB3 SRSF9 TSC22D3 MIGA2 SCRN2 PACS2 TMBIM6 CPEB1 COLEC11 CREM FIGNL1 AGAP1 PSMA3 RWDD3 ZNF598 AFDN SRP9 GTPBP3 PCDH1 ENTPD6 DBNDD1 MAPT PLK1 FYRD1 IGSF8 TRERF1 RNMT MAP3K12 ADAM15 UQCC1 FAM219A EEF1D MAEA EP400 TRAF7 CTCFL EIF4A2 ARSK SCRIB DNAJA3 TRPS1 PDCD6 CECR2 SEC31B ADNP ZMYND8 SAP18 TBPL1 FN1 RELN CGGBP1 BRD9 CFL1 NUDT16L1 TNPO3 ATP5F1A STXBP1 ZFAND3 ATF4 MYH10 PRUNE1 ZNRF1 KIF24 HADH RPL7 NBPF19 HARS1 ATF6B CLN8 SNAPC2 DEF8 DENND3 NPLOC4 BCOR R3HDM1 NOP16 FAM53C SERF2 PACSIN3 IARS1 XRCC5 STRADA POR ZMYM5 WIPF3 SUN1 TEAD4 PTPN2 ZEB2 AGPAT5 NUP93 SEPTIN5 AKNA EIF3C TRIM16 MIEF1 PTK2 RASGRP2 TMEM161A UBE2D3 HPGD QPCTL CCNB2 TDG USP31 CCZ1B IFT22 AXIN1 H1-4 HERPUD1 EGLN3 PLEKHA8 PIGT UBE2F NUP42 PRMT1 DDX39A PDCD10 PRSS2 DDX11 MSL1 PRR36 SFSWAP TANK STRIP1 ANKZF1 ADSL DPF1 PRDX1 ABR TMEM33 RGS19 LARP7 RNF4 TMCO1 ZDHHC11 CD37 SPATA20 CD164 CSDE1 COG4 SDHAF2 RGPD1 PAOX LTBP3 RPL34 ACADM NDUFC1 KIF20A KRIT1 NAP1L1 CREB3L1 PTEN CNIH1 HLA-B MCM2 TMEM218 SNAP23 MRPL39 IKBKB MYO18A OTUD5 ACOT9 RUMY2 FTH1 SCLY PHF23 DGKZ PRIMPOL ZNFX1 FNBP1 PSMC3 TMEM131L CCT5 UTF1 FAM156A NAGPA

Column: 277_2025_6359_MOESM5_ESM.xls-sH-NSUN3_vs_sH-NC-GeneName
Genes (1070): C20orf96 POT1 BRD8 NR1H2 SMARCD1 SUPT20H R3HDM1 PRDM4 KDM2B NT5DC2 TRIM6 MTA2 SRP9 TEAD4 PRIMPOL ATF6B TES SARS2 CIZ1 RNF6 ZNRF1 TRAF7 ACADM RFX5 AP1S1 CCP110 GRAMD1A ARL2BP HERPUD1 JDP2 SRSF9 TRIM16 QPCTL SLIRP DDX11 ARMC6 SKIC8 AGAP1 PRAME CLASP2 BSN APEX1 ERFL ITCH FAM219A ASNS UBE2J2 SEC61G NFATC1 FAM178B MRE11 NDUFAF3 SCRN2 RAD51C ACSS2 CDH18 PIF1 VIM MFAP3 JTB NUP93 GTPBP3 MIDN TOP2B MYO18A EHMT1 PPHLN1 TTC12 BECN1 COASY PCDH1 NUDT1 TANK MLXIPL H2AC6 SPIRE2 CHST10 CT45A8 FAM131A FIBCD1 NBPF19 TTC31 PTCD2 RPL34 BCAT1 BCL3 ACACA RPL36A RRP12 TPP1 DNAJA3 PLRG1 MYB ZNFX1 CFL1 PRKACA MIGA2 ZNF554 AP2M1 SS18 ZNF467 XPO1 CNOT3 FN1 SLC25A46 GNAI2 IGF2BP3 SF1 MPPE1 PPP2R3C PNPLA8 MARK3 HAUS7 THOC3 RTN3 GPR161 PMFBP1 ZNF24 AFMID GRK4 AFF1 KIF20A TRPS1 BCKDHA FAM156B MPI ELMOD2 ARSG GCAT SYP SMPD1 PRRC2C PRR36 PSMB6 MFSD1 DLST ZC3H10 PRDX1 ATF3 DBI ATG2A CAPNS1 YTHDF3 TPRN FMNL3 DLL3 PHF8 TPBG UQCC1 ETF1 PDE8A CHD2 NBAS AMPD2 TNFAIP8 SLC8B1 MARF1 ATP2A3 SAMD4B TPM1 PACSIN3 RAB18 GON4L PRMT2 SMPD4 TRAF3IP2 CLASRP ZFP69 SNRPD2 ACACB UTP18 RFX2 CD164 KIF13B ATF5 PIK3CB PPP4C NCAPH TEDC1 STRN4 UXT ICMT GGCT RAD17 DOK4 GRAP2 TMEM198 STING1 DOCK8 ROGDI ATOSB CNIH1 CRTAP RABL3 HCFC1R1 F11R COMMD4 MECOM TTC3 PXK PSMC3 LGR6 TPCN2 TMBIM1 ARHGAP11A TPT1 SGO1 ATP6V0E1 SRSF10 CENPX RPS23 TUFT1 PRSS8 UTF1 TRERF1 HINT1 TMEM33 DNMT1 DDX6 ARL5A NGLY1 GTF2IRD2B HDAC7 CLTA ARHGDIG NFYB RNF167 LRRC75B BLOC1S6 METTL25 PUF60 PLK1 ADAM15 GPAA1 CDIPT ABHD14A-ACY1 SEPTIN8 AP5S1 IGSF8 ABCC5 ESS2 FAM53C CAMTA2 PBRM1 FANCI NARS2 UBTF SCRIB AMPD3 ADSL APOBR SKAP2 MRPS7 GJA4 MED29 XRCC5 EEF1D IGF1 SLC41A3 MR1 OBSL1 TOLLIP DHCR7 SRRM1 SFSWAP KRT18 SOCS7 RNFT2 NOP16 PLOD3 SLC36A4 BCL2L1 TSEN15 EPS8L2 CLEC18C UBXN1 NTMT1 KMT2A SWI5 SMARCD3 TUBB6 TIMM50 SCARF1 NACC2 PRSS57 TSPAN3 THOC5 EN1 RNPS1 ZNG1F LY6E GATAD2B RASSF7 CTCFL PRSS2 TP53 ATXN7 EZH2 STAU2 SEPTIN5 RNMT MCCC1 CASP9 BAG3 PARL LSM6 GALK2 TMEM218 RUMY2 SERF2 PLXND1 ASAH1 ANKRD55 SNRNP25 PRR13 STAG2 TXNRD1 ZNF445 PTPN12 RPS16 SEMA3G ZNF589 UBA7 TULP3 SLC37A4 FBL SLC22A11 UBE2G1 TERF2 PLAT MYC COG4 MROH1 SMAGP RPE SDAD1 PRMT1 DCTN1 ING3 HADH NAP1L1 SP100 COLEC11 PKN1 HM13 HACD3 GDPD5 RNASET2 EP400 ZNF362 ISCU DPH2 SCAF4 POGLUT3 CERS1 ZNF444 MTHFS RANGAP1 PRUNE1 TJP3 PSEN1 MUC15 HLA-B MAEA ATP5F1B TM7SF2 EMSY P2RX7 PLD3 ADNP YWHAZ ESRRB MNX1 IKBKB NF1 TUBGCP2 ARX TSR1 SEPTIN2 HID1 THNSL1 MCIDAS TGIF2 RAD54L C1RL CENPN DMWD CFAP36 ERCC2 TENT5A ZNF513 PLAGL1 PSME3 RASGRP2 FANCC FNBP1 PTGS1 TTC7B DLGAP4 MSH6 TMCO1 ARSK HSPA8 IL15RA APEH ZNF695 RCAN3 DNAJB5 GABPB2 URI1 AKAP19 CD33 NKTR PXYLP1 TCF7L2 NAP1L4 NOL4L CCZ1 POLD1 MEF2B AP4M1 CCT5 BCL2L13 AGFG1 PDLIM7 AXIN1 SLC7A5 ME2 CDC45 IARS1 MBOAT7 CHEK2 FCHO1 MOV10L1 SEC31B DOK1 ANXA7 TMEM182 LTBP3 DYNC1LI1 ETV1 ENOPH1 FYRD1 BAD TDG EFL1 TNPO3 RAB3IL1 PPIL2 CASP7 CPNE3 NPEPPS GNS NEDD4L FTH1 RPL35A CLHC1 CLN6 ATP6V1D PHF3 TIMM10B CSDE1 DAG1 LRRC20 CGGBP1 POP5 RFC3 KRT10 SMARCB1 TIRAP CD58 NCK2 FCHSD1 CLSTN3 RPLP2 SDHAF2 HBB CHD8 STK24 WDTC1 VSIR MTCL2 PER1 SPATA20 HBG1 RPS20 TMEM97 EXOC7 INPP5K DNMT3A AEBP1 SFI1 DENND3 PRRT1 WDHD1 DGKA NTN1 AKAP1 LCOR APOC1 PAOX AIF1L HMGCR EI24 ELOF1 DAZAP2 MGAT1 ROBO3 DGKZ BABAM1 CHAC1 HES6 WDR18 QKI ISYNA1 POLR2E H4C8 PHF23 ST3GAL4 COPZ1 ZFAND3 RRP1 POLR1B STAU1 MRPS35 NTPCR PCYT1A PWWP2A ACD SNAPC2 PACS2 CAPN7 PTEN CLINT1 DPF1 EML2 RAVER1 MISO1 RBPJ H2BC11 SIK3 SCAMP4 TOM1L1 TAFA2 ZNG1E CIAPIN1 MATR3 AFDN PARK7 RBM45 ZMAT3 LRRK1 ACBD5 MYDGF USP40 ELOC SMURF2 NOD1 TOP1MT BRD9 H3C14 GSR NCLN C21orf58 PIK3CD ATG4D EIF3D NECAP1 COL9A2 MFF TMEM144 LAS1L PAGE1 MAP4K4 ST3GAL5 INO80E GATAD2A SIVA1 CCZ1B ZMYND8 SINHCAF AGPAT5 REX1BD ICAM2 MTHFR ATF7IP FLCN PTCH1 AGPS SDC1 SIRT2 ABR COXFA4L2 RPL31 DCAF11 KLHL7 DDX39A FXR1 SYNRG HOXB8 H3C15 SLC12A7 SHC2 CNOT4 TP53BP1 KLHDC4 SYVN1 CECR2 PARP3 PTK7 DMXL2 FAM86B1 EFHC1 TMEM161A KCNN1 RMC1 PCBP4 P2RX1 RETSAT AKT2 RBCK1 TRMT2A ACADVL NDUFC1 GAMT PDCD10 TMEM145 GEMIN2 LARP7 SAP18 THRSP EIF4G2 CUEDC1 DHX36 PRDM10 ENTPD6 ZMYM5 SAP130 MED23 ELP2 MYD88 CLPTM1L CD59 TSC22D3 PPWD1 BUB3 KLC1 C9orf72 CTNNB1 LCP2 RRAS2 ACTR2 RMDN3 ACTG1 KHSRP IP6K2 RPL7 PC GGT1 POR RNF4 TSC2 PIN4 TTC14 SEPTIN11 ATP5MK ATP11A STXBP1 CNN2 PPT1 CNOT1 SURF4 SKP2 PLSCR3 USP39 LMNA ACOT9 TOM1 CHMP4A MANSC1 PARD3B LRRC8D ATP5F1A P4HB TAF1C NPIPA7 MRPL43 PIGT VPS33A BTF3L4 FKBP1A USP47 PPARD MAPRE2 PSMD9 NDUFA13 MTX2 TBL1X DDX3X BAZ2A PPOX ELF4 ANAPC1 CYFIP1 IL17RE ARHGAP25 MYH10 TESPA1 PRSS27 KRIT1 MDH1 RHOC ZEB2 VPS9D1 STK32C IGF2BP1 ZSCAN30 ADAP1 COPE RPS3 PSMA3 CD151 NAGPA YPEL3 NPLOC4 GTF2H2C RNF38 ST3GAL3 BZW2 NUP58 ZDHHC11 NUP42 ZDHHC19 WIPF3 RWDD3 HIPK1 BCOR TECR H1-4 CKMT1A CCNB2 ZNF107 PES1 G3BP1 ZNF329 ARHGEF2 RACGAP1 TAF13 CSTPP1 UBAP2L FIGNL1 WDR75 SEL1L3 ARL13B SULT4A1 MEN1 TRAF4 RELN DLX4 PHF12 TEX2 EPB41L2 SEC31A RAC2 SREBF2 NFATC2 TIMM10 COX6C MRPL39 MON1A HDGF MAPT TRIM33 PDCD6 OPTN MKRN1 SRRM2 TGIF1 WDR90 IKZF4 MTO1 FAF1 RLIG1 CCNY UBE2D3 FAM131C CD37 VWDE MAP3K12 KCNC4 TNRC18 MUC1 BCAR1 EIF4ENIF1 SMAD5 TMBIM6 UNKL NBPF15 FAU EVI5L SSX2IP ALG1 CCDC15 RGPD1 STRBP CES2 NARF MTA1 RAB11FIP3 CAMKK2 ASS1 RAVER2 POLR1C RFNG DIAPH1 MLC1 PRRT3 SNX14 DEF8 UEVLD NUP155 PCYOX1L HPGD NELFE MRPL52 PIP5K1C KDM4B BCAS3 BRD2 CCT3 DTNA TTC19 CAPRIN2 HBG2 VCL PLEKHA8 NLRP1 STOML2 PTPN1 PTK2 ANXA6 USP3 EIF4A2 IFT22 ADAM8 NOL8 TPGS2 SETD5 MAPK7 FAM222A AKT1S1 TAMM41 IRX4 UCK1 VPS50 TUBG1 CIC SDHD ODAD1 DUS1L IFT88 TGOLN2 COG8 CPT2 SLC12A4 COX5A GPR107 TRPV2 KDM5C NPHP4 TMEM8B NUDT16L1 CSNK1A1 SCYL3 KIF24 PIGA LAMTOR5 CLN8 MIMS1 CREB3L1 SCARB2 AHCYL1 TMEM131L DBNDD1 M6PR GSTO1 PNP VDAC2 PTPN2 ZNF106 UBL7 UBN1 SLC35A2 ZNF862 TMPRSS4 EIF3C GIT2 MCM4 CCT2 EXOSC2 TBX19 PTMA UFD1 MMP19 ZNF598 DNAJC14 CBFA2T3 BCL2L12 TPD52L2 ZRANB3 ABCA3 MCFD2 PRAF2 RPH3AL ADISSP VOPP1 PAIP1 LENG8 AHRR TBPL1 SIGMAR1 SLC19A1 ATF4 MCRS1 PKMYT1 ZNF544 MAD2L1 NFE2L1 LINGO3 NSFL1C FTO PSMC2 MED25 PTDSS1 FAM156A ZNF12 TRAPPC11 NOPCHAP1 ST13 LTBP4 KIFC1 NT5C3A MPG RHOG RHPN2 TRMT11 LTBR AKNA CREM DAB2 MSL1 CPSF7 ALG9 CLP1 DEGS1 PRMT7 NUP85 PSMD8 CCR10 NDST2 IKBKE SNAP23 HARS1 NUP214 CD55 ANKZF1 SELENOW SPATS2L FOXO6 RGS19 MCM2 TSKU LGALS3BP SHQ1 GALE EPB41L3 DDX19B GSE1 POLR2H NCOR2 UBE2V1 PTRH1 ATP5MF USP36 LARP4 PREPL VPS35L PLEKHM2 OTUD5 ZFP36L1 XIAP EPC1 STMP1 SUN1 KANSL3 STRADA BZW1 METTL2A EGLN3 SEPTIN9 STRIP1 PLSCR1 ZFAT B4GALNT1 MTRFR ADAT2 PRMT3 FBXL15 KIAA2013 ATP6AP1 SCLY SREK1 VPS11 PANX2 PLXNB2 ILK DBNDD2 CBLB GTPBP10 ATP6V0A1 PAX6 WDR6 UBE3B AGTRAP HPS1 DHX58 MIEF1 BORCS8-MEF2B TXNL1 ZCCHC17 ORC4 WDR45 CCT6A SRP54 HIVEP3 P2RY8 SSBP3 POFUT3 PHF14 POLB KCMF1 NDST1 APC2 UBE2F PIGC SPECC1 CHD7 THBS1 MVP SHMT2 USP31 FGFR3 SCAP PCCA CCNB1 DBN1 NMU NDEL1 CPEB1 GPR146 SLC67A1 MYL4 SH3BP2 CRTC2 WBP1L NUP50 PPP1CA PAK6 ATP5PF ZBED5
